Paper: PMC12786325
Source: Rummagene, which extracts columns of genes from supplementary tables. Genes are given as human symbols even where the study used another organism, and not in the table's order.

Column: ADVS-13-e11194-s007.xlsx-100_most_expressed_prot-Unnamed_1; ADVS-13-e11194-s007.xlsx-Disso_DUC_Stag-Unnamed_1
Genes (105): ALB, ALDH2, ANK2, ANXA6, AP2M1, ATP1A1, ATP1A2, ATP1A3, ATP1B1, ATP1B2, ATP2A2, ATP5F1A, ATP5F1B, ATP6V0A1, ATP6V1A, BASP1, CA2, CAMK2A, CBR1, CKB, CLTC, CNDP2, CNP, COX4I1, CRMP1, DLD, DNM1, DPYSL2, DYNC1H1, ENO1, ENO2, FSCN1, FTH1, GAPDH, GDI1, GFAP, GLUD1, GNAI2, GNAO1, GNB1, GOT1, GOT2, GPI, GPM6A, GSN, HADHA, HAPLN2, HK1, HSP90AA1, HSPA12A, HSPA8, HSPA9, LDHB, MAP1B, MDH1, MDH2, MOG, NAPB, NCAM1, NCAN, NDUFS1, NEFM, NSF, PC, PEBP1, PFKP, PGK1, PGM1, PHB2, PKM, PLP1, PRDX1, PRDX2, PSAT1, QDPR, RAB10, RAB14, RAB3A, SCRN1, SEPTIN7, SIRT2, SLC1A2, SLC25A3, SNAP25, SNAP91, SPTAN1, SPTBN1, STX1A, STX1B, STXBP1, SYN1, SYP, TF, TKT, TPI1, TUBA4A, TUBB4A, UCHL1, UQCRC2, VCAN, VCP, VDAC1, VDAC2, YWHAE, YWHAG

Column: ADVS-13-e11194-s007.xlsx-100_most_expressed_prot-Unnamed_2; ADVS-13-e11194-s007.xlsx-Disso_DUC_µFlow-Unnamed_1
Genes (105): ABCB8, ALB, ALDH2, ALDH7A1, ANK2, ANXA6, AP2M1, ATP1A1, ATP1A3, ATP1B1, ATP2A2, ATP5F1A, ATP5F1B, ATP6V0A1, ATP6V1A, BASP1, CA2, CAMK2A, CKB, CLTC, CNDP2, CNP, COX4I1, CRMP1, DLD, DNM1, DPYSL2, DYNC1H1, ENO1, ENO2, FSCN1, FTH1, GAPDH, GDI1, GFAP, GLUD1, GNAI2, GNAO1, GNAS, GNB1, GOT2, GPM6A, GSN, HADHA, HAPLN2, HK1, HSP90AA1, HSPA12A, HSPA1B, HSPA2, HSPA8, HSPA9, HSPD1, LDHB, MAP1B, MDH1, MDH2, MOG, MT-CO2, NAPB, NCAM1, NCAN, NDUFS1, NEFM, NSF, PDIA3, PEBP1, PGK1, PGM1, PHB2, PKM, PLP1, PRDX1, PRDX2, PSAT1, QDPR, RAB10, RAB3A, SCRN1, SEPTIN7, SIRPA, SIRT2, SLC1A2, SLC25A3, SPTAN1, SPTBN1, STX1A, STX1B, STXBP1, SYN1, SYP, TF, TKT, TPI1, TUBA4A, TUBB4A, TUBB4B, UCHL1, UQCRC2, VCAN, VDAC1, VDAC2, VDAC3, YWHAE, YWHAG

Column: ADVS-13-e11194-s007.xlsx-100_most_expressed_prot-Unnamed_3; ADVS-13-e11194-s007.xlsx-Sng_DUC_Stag-Unnamed_1
Genes (93): A2ML1, ABCE1, ACADVL, ALB, AMY1C, ANXA1, ANXA2, ATCAY, ATP1A1, ATP2B2, ATP5F1A, AZGP1, C3, CALML3, CALML5, CAT, CBR4, CDK1, CNP, CSN1S1, CSN2, CST6, CSTA, CYBRD1, DCD, DDX6, DMKN, DPYSL2, DSC1, DSC2, DSC3, DSG1, DSG4, DSP, DYNC1H1, ENO1, ENO2, FABP5, FGB, GAPDH, GNAO1, GSTO1, HBA1, HDHD2, HPX, HRNR, HSPA5, HSPA8, HSPB1, JCHAIN, JUP, LACRT, LGALS7, LMNA, LRRC15, LYZ, MAP6, MAP7D2, MBP, PGK1, PIGR, PKM, PKP1, PLEKHB1, PLP1, POF1B, PPIA, PPL, PRDX1, PRDX2, PTPRS, QSOX1, RPS27A, SBSN, SERPINB13, SERPINB7, SFN, SIRT2, SPINK5, SPTBN1, STX1A, STXBP1, TF, TGM3, TPI1, TUBB2B, UBE2N, VCP, VSIG10L, VSIG8, WFS1, YWHAE, YWHAG

Column: ADVS-13-e11194-s007.xlsx-100_most_expressed_prot-Unnamed_4; ADVS-13-e11194-s007.xlsx-Sng_DUC_µFlow-Unnamed_1
Genes (101): AARS1, ACADSB, ADAM22, AHCY, AIFM1, AK3, ALB, ALDH2, AMBP, ANXA6, AP1G1, APOA1, ARL6IP5, ATAD3A, ATAT1, ATP1A1, ATP5F1A, ATP5F1B, ATXN10, CA1, CALML5, CAT, CKB, CNP, COPS3, COX4I1, CUL1, CUL5, DBH, DCTN5, DLG3, DNAJB6, DNM1, DPYSL2, DSC1, DSG1, DSP, DYNC1H1, DYNC1LI2, EEF1D, EFR3B, EIF3A, ENO1, ENO2, GLUD1, GMDS, GNAO1, GOT2, HACD3, HAGH, HBA1, HDHD2, HK1, HPX, HRNR, HSPD1, HYOU1, INPP4A, JUP, LDHA, LDHB, LDHD, MACF1, MAP1A, MAP2K1, MAP7D2, MEAK7, NAA15, NF1, NUMBL, PANK4, PCYT2, PKM, PLEC, PPT1, PRDX2, PRKAG2, PRXL2A, RARS1, RRAS2, SH3GLB2, SLC1A2, SLC25A14, SLC25A24, SMPD3, SPTAN1, SPTBN1, SRCIN1, STX1A, STXBP1, TF, TIMM22, TKT, TPI1, UQCC2, VCAN, VPS33A, WDR47, WFS1, YWHAE, YWHAG

Column: ADVS-13-e11194-s007.xlsx-100_most_expressed_prot-Unnamed_5; ADVS-13-e11194-s007.xlsx-Sng_SEC_Stag-Unnamed_1
Genes (99): ACAN, ALB, ALDH2, ANK2, ANXA5, ANXA6, AP2A1, AP2B1, APOE, AQP4, ATP1A1, ATP1A2, ATP1A3, ATP1B1, ATP1B2, ATP5F1A, ATP5F1B, ATP6V0A1, ATP6V1A, BCAN, CA2, CAP1, CCT3, CFB, CFI, CKB, CLTC, CNP, COX7B, CPB2, CSRP1, CYCS, DPYSL2, DYNC1H1, ENO1, ENO2, ENPP2, FYN, GAPDH, GDI1, GFAP, GLUD1, GNAI2, GNAO1, GNB1, GOT2, GPM6A, GSTM2, HAPLN1, HAPLN2, HAPLN4, HPX, HSPA8, IGLL5, IMMT, ITGA7, ITIH4, LDHB, LGI3, LMNA, MAP1B, MAT2A, MBP, MDH2, MOG, NCAM1, NCAN, NHERF1, NSF, PGK1, PGLYRP2, PKM, PLEC, PLP1, PRDX1, PRDX2, RAB14, SIRT2, SLC1A2, SLC25A3, SPTAN1, SPTBN1, STX1A, STXBP1, TF, TFRC, TKT, TNR, TUBA4A, TUBB4A, UCHL1, UQCRC2, VCAN, VDAC1, VDAC2, WFS1, XPO1, YWHAE, YWHAG

Column: ADVS-13-e11194-s007.xlsx-100_most_expressed_prot-Unnamed_6; ADVS-13-e11194-s007.xlsx-Sng_SEC_µFlow-Unnamed_1
Genes (100): ABCB8, ACAN, ACO2, ALB, ALDH2, ANK2, ANXA4, ANXA6, AP1B1, AP2A1, AP2M1, ATG2B, ATP1A1, ATP1A2, ATP1A3, ATP1B1, ATP5F1A, ATP5F1B, ATP6V0A1, ATP6V1A, BCAN, CA2, CAP1, CD9, CFB, CFI, CKB, CLTC, CNDP2, CNP, CNTN1, COX7B, CRKL, CYFIP1, DLD, DPYSL2, DSP, DYNC1H1, ENO1, ENO2, FASN, GAPDH, GDI1, GLUD1, GNAI2, GNAO1, GNB1, GOT2, GPI, GPM6A, GSN, GSTM2, HAPLN1, HAPLN2, HK1, HPX, HSP90AA1, HSPA8, HSPA9, IGLL5, ITIH4, LDHB, LMNA, MAP1B, MBP, MDH1, MDH2, MOG, NCAM1, NCAN, PGK1, PKM, PLEC, PLP1, PPIA, PPM1F, PRDX1, PSAT1, PYGM, SIRT2, SLC1A2, SLC25A3, SPTAN1, SPTBN1, STX1A, STX1B, STXBP1, TF, TKT, TNR, TPI1, TUBA4A, TUBB4A, UCHL1, UQCRC2, VCAN, VDAC1, VDAC2, YWHAE, YWHAG

Column: ADVS-13-e11194-s002.xlsx-Feuil1-Unnamed_1; ADVS-13-e11194-s003.xlsx-Feuil1-Unnamed_1
Genes (17): ALB, ATP1A1, ATP5F1A, CNP, DPYSL2, DYNC1H1, ENO1, ENO2, GNAO1, HPX, PKM, SPTBN1, STX1A, STXBP1, TF, YWHAE, YWHAG

Column: ADVS-13-e11194-s002.xlsx-Feuil1-Unnamed_2; ADVS-13-e11194-s003.xlsx-Feuil1-Unnamed_2
Genes (23): ALB, ATP1A1, ATP5F1A, CNP, DPYSL2, DYNC1H1, ENO1, ENO2, GAPDH, GNAO1, HSPA8, PGK1, PKM, PLP1, PRDX1, PRDX2, SIRT2, SPTBN1, STX1A, STXBP1, TF, YWHAE, YWHAG

Column: ADVS-13-e11194-s002.xlsx-Feuil1-Unnamed_3; ADVS-13-e11194-s002.xlsx-3-Unnamed_1; ADVS-13-e11194-s003.xlsx-Feuil1-Unnamed_3; ADVS-13-e11194-s003.xlsx-3-Unnamed_1
Genes (29): ALB, ALDH2, ANXA6, ATP1A1, ATP5F1A, ATP5F1B, CKB, CNP, DPYSL2, DYNC1H1, ENO1, ENO2, GLUD1, GNAO1, GOT2, HK1, LDHB, PKM, SLC1A2, SPTAN1, SPTBN1, STX1A, STXBP1, TF, TKT, TPI1, VCAN, YWHAE, YWHAG

Column: ADVS-13-e11194-s002.xlsx-Feuil1-Unnamed_4; ADVS-13-e11194-s002.xlsx-4-Unnamed_1; ADVS-13-e11194-s003.xlsx-Feuil1-Unnamed_4; ADVS-13-e11194-s003.xlsx-4-Unnamed_1
Genes (76): ABCE1, ACADVL, ALB, ANXA5, AP2B1, APOE, AQP4, ATCAY, ATP1A1, ATP1B2, ATP2B2, ATP5F1A, AZGP1, C3, CALML3, CCT3, CNP, CPB2, CSN2, CSRP1, CST6, CYBRD1, CYCS, DPYSL2, DSC2, DSG4, DYNC1H1, ENO1, ENO2, ENPP2, FGB, FYN, GAPDH, GFAP, GNAO1, GSTO1, HAPLN4, HPX, HSPA8, IMMT, ITGA7, JCHAIN, LGI3, LMNA, MAT2A, MBP, NHERF1, NSF, PGK1, PGLYRP2, PIGR, PKM, PKP1, PLEKHB1, PLP1, POF1B, PPL, PRDX1, PRDX2, PTPRS, RAB14, SERPINB13, SIRT2, SPTBN1, STX1A, STXBP1, TF, TFRC, TUBB2B, UBE2N, VCP, VSIG10L, WFS1, XPO1, YWHAE, YWHAG

Column: ADVS-13-e11194-s002.xlsx-Feuil1-Unnamed_5; ADVS-13-e11194-s002.xlsx-5-Unnamed_1; ADVS-13-e11194-s003.xlsx-Feuil1-Unnamed_5; ADVS-13-e11194-s003.xlsx-5-Unnamed_1
Genes (80): AARS1, ABCB8, ACADSB, ACO2, ADAM22, AHCY, AK3, ALB, ALDH2, ANXA4, ANXA6, AP1B1, AP2M1, APOA1, ATAT1, ATG2B, ATP1A1, ATP5F1A, ATP5F1B, CD9, CKB, CNDP2, CNP, CNTN1, COX4I1, CRKL, CUL1, CYFIP1, DCTN5, DLD, DPYSL2, DSP, DYNC1H1, EFR3B, ENO1, ENO2, FASN, GLUD1, GMDS, GNAO1, GOT2, GPI, GSN, HK1, HPX, HSP90AA1, HSPA9, HSPD1, HYOU1, LDHA, LDHB, MAP2K1, MDH1, MEAK7, NAA15, NUMBL, PANK4, PKM, PLEC, PPM1F, PSAT1, PYGM, RARS1, RRAS2, SH3GLB2, SLC1A2, SPTAN1, SPTBN1, SRCIN1, STX1A, STX1B, STXBP1, TF, TKT, TPI1, UQCC2, VCAN, WDR47, YWHAE, YWHAG

Column: ADVS-13-e11194-s002.xlsx-Feuil1-Unnamed_6; ADVS-13-e11194-s002.xlsx-6-Unnamed_1; ADVS-13-e11194-s003.xlsx-Feuil1-Unnamed_6; ADVS-13-e11194-s003.xlsx-6-Unnamed_1
Genes (94): ALB, ALDH2, ANK2, ANXA6, AP2M1, ATP1A1, ATP1A3, ATP1B1, ATP2A2, ATP5F1A, ATP5F1B, ATP6V0A1, ATP6V1A, BASP1, CA2, CAMK2A, CKB, CLTC, CNDP2, CNP, COX4I1, CRMP1, DLD, DNM1, DPYSL2, DYNC1H1, ENO1, ENO2, FSCN1, FTH1, GAPDH, GDI1, GFAP, GLUD1, GNAI2, GNAO1, GNB1, GOT2, GPM6A, GSN, HADHA, HAPLN2, HK1, HSP90AA1, HSPA12A, HSPA8, HSPA9, LDHB, MAP1B, MDH1, MDH2, MOG, NAPB, NCAM1, NCAN, NDUFS1, NEFM, NSF, PEBP1, PGK1, PGM1, PHB2, PKM, PLP1, PRDX1, PRDX2, PSAT1, QDPR, RAB10, RAB3A, SCRN1, SEPTIN7, SIRT2, SLC1A2, SLC25A3, SPTAN1, SPTBN1, STX1A, STX1B, STXBP1, SYN1, SYP, TF, TKT, TPI1, TUBA4A, TUBB4A, UCHL1, UQCRC2, VCAN, VDAC1, VDAC2, YWHAE, YWHAG

Column: ADVS-13-e11194-s002.xlsx-Feuil1-Unnamed_7; ADVS-13-e11194-s002.xlsx-7-Unnamed_1; ADVS-13-e11194-s003.xlsx-Feuil1-Unnamed_7; ADVS-13-e11194-s003.xlsx-7-Unnamed_1
Genes (30): ALB, ATP1A1, ATP5F1A, CALML5, CAT, CNP, DPYSL2, DSC1, DSG1, DSP, DYNC1H1, ENO1, ENO2, GNAO1, HBA1, HDHD2, HPX, HRNR, JUP, MAP7D2, PKM, PRDX2, SPTBN1, STX1A, STXBP1, TF, TPI1, WFS1, YWHAE, YWHAG

Column: ADVS-13-e11194-s002.xlsx-Feuil1-Unnamed_8; ADVS-13-e11194-s002.xlsx-8-Unnamed_1; ADVS-13-e11194-s003.xlsx-Feuil1-Unnamed_8; ADVS-13-e11194-s003.xlsx-8-Unnamed_1
Genes (74): ACAN, ALB, ALDH2, ANK2, ANXA6, AP2A1, ATP1A1, ATP1A2, ATP1A3, ATP1B1, ATP5F1A, ATP5F1B, ATP6V0A1, ATP6V1A, BCAN, CA2, CAP1, CFB, CFI, CKB, CLTC, CNP, COX7B, DPYSL2, DYNC1H1, ENO1, ENO2, GAPDH, GDI1, GLUD1, GNAI2, GNAO1, GNB1, GOT2, GPM6A, GSTM2, HAPLN1, HAPLN2, HPX, HSPA8, IGLL5, ITIH4, LDHB, LMNA, MAP1B, MBP, MDH2, MOG, NCAM1, NCAN, PGK1, PKM, PLEC, PLP1, PRDX1, SIRT2, SLC1A2, SLC25A3, SPTAN1, SPTBN1, STX1A, STXBP1, TF, TKT, TNR, TUBA4A, TUBB4A, UCHL1, UQCRC2, VCAN, VDAC1, VDAC2, YWHAE, YWHAG
